Paper: PMC6889626
Source: Rummagene, which extracts columns of genes from supplementary tables. Genes are given as human symbols even where the study used another organism, and not in the table's order.

Column: 40478_2019_845_MOESM1_ESM.xlsx-Sheet1-Unnamed_7
Caption: approved by the UZ Leuven ethical committee and the UZ Leuven biobank board. Table **1**  Additional file 1: List of human autopsy cases and neuropathological assessments per case
Genes (6): C9orf72 GRN TARDBP TBK1 TUBA4A VCP
